Paper: PMC7465976
Source: Rummagene, which extracts columns of genes from supplementary tables. Genes are given as human symbols even where the study used another organism, and not in the table's order.

Column: cancers-12-02001.nxml--Biomarker
Caption: significant in stage II compared to stage III CRCs [14,15,16,17] (see also Table 1, **Table 2**)  Prognostic and Predictive Molecular Biomarkers Analyzed in Nonmetastatic Colorectal CanceKRASBRAFTP53PIK3CAMSI-H/dMMRAPC
Genes (5): APC, BRAF, KRAS, PIK3CA, TP53
